Paper: PMC11682442
Gene lists read by software from the paper's tables and supplementary files (Rummagene). Names were converted to human gene symbols, whatever the organism studied; row order is not kept.

Column: 41598_2024_Article_83079.nxml-Table_1-Genes
Genes (5): AGPAT1 GPAT4 RUNX2 DGAT2 GAPDH
